Gene lists read by software from the paper's tables and supplementary files (Rummagene). Names were converted to human gene symbols, whatever the organism studied; row order is not kept.

Genes (2400): ABHD1, CIMIP2A, SERPING1, TMTC2, GPRC5C, HM13, RIPOR1, FSD1L, ZMYM5, CPEB4, BAIAP2, RAB11FIP2, ALOXE3, ZNF516, UFM1, FTH1, TTC32, C4A, DDR2, PARP6, QRICH2, KDM5C, GOT1, SLC35D2, LRRC56, TMEM163, MOGAT3, SLC2A1, ERO1A, MOCOS, LONRF1, PIGL, NDE1, E2F7, DUOX1, VLDLR, NLRP1, BRD4, SCX, SLC67A1, HEMK1, HKDC1, SCUBE3, SERPINE3, MED8, SBNO2, CMYA5, HIC1, N4BP2L2, ZNF70, RMC1, JOSD1, MKNK2, TULP3, UBE2B, XPOT, KLHL21, ABL2, SMG1, RUSC2, CYB5B, CHST1, CCR2, SERP1, MBD6, PDPK1, RRAS, MOB3A, GLCE, ADAM23, GFPT1, CPM, LURAP1L, SLC5A3, GPCPD1, PCCA, SPMIP1, TOM1L2, BRI3, TUT7, RNF185, BCL9L, MTMR3, RPE65, PLEKHN1, LACC1, IL11, YRDC, MIB2, POU5F2, CLIP2, ASPG, CREBRF, OTUD7B, CYP4F11, ZNF460, CCDC174, STX5, SESN2, TXNIP, GOLGA8N, TXNRD1, OLAH, NPIPA5, NFAT5, CDK17, FAM20A, FHL3, RALGAPA1, MDM2, EOLA2, PLCXD2, SAT1, ATP8B2, MXI1, NAIF1, ZFYVE28, RUSF1, CTH, AZIN2, KRT10, ZSWIM4, TMEM116, PKD1L1, MPZL3, IL32, ATF6, ASIC4, MAFF, ORM2, R3HDM4, SAMD8, ATP6V0D2, PNRC1, ZNF555, AKIRIN2, EEIG1, ZNF493, CYP2R1, RGL3, CNOT3, ZNF554, CRACR2B, SULT1C3, FUT3, ZNF558, DGKH, IKBKG, AFTPH, ACKR4, TNKS, SETD7, CAPN8, LINC02798, ZEB1, ZNF563, FBXO11, FOXN2, BIN1, MFAP3L, SLC22A14, IGF2R, SND1, LIN37, TNFRSF9, TERF2IP, CAPRIN2, C19orf73, FHDC1, SRSF12, VPS9D1, NRP1, OSBP2, CLDN14, CNNM4, FHIP2B, ECM1, STBD1, LTAP1, PRSS16, TNFRSF21, RHOF, PRSS48, SNRK, UNKL, BSDC1, NAV1, RNF223, MAP3K10, SMG6, PLOD2, GOLGA6D, MPP4, GSR, C1orf54, H1-10, SH2D5, ZFAND3, RNF24, GOLGA7B, TVP23C, WNK1, GTF2IRD1, PROSER3, PNPLA6, ALDOA, NFKBIZ, GRM8, ZNF598, ALPK3, BAHD1, INAFM1, RAPGEF3, MYO18B, SNTB1, ENTPD6, UBN2, SLC26A1, SIRT2, DESI1, PHF24, SUCO, CRB3, ZNF385A, GADD45B, FNIP1, NT5DC4, LMTK3, WDR49, MYH10, GCKR, BTBD19, PLA2G2F, FIGNL2, SEC63, ARHGAP29, TMEM92, PRSS1, INSC, FAM3C, CBR3, SPX, B3GNT5, MAST1, COL1A1, WDFY3, HBEGF, ARHGAP26, RNF41, SWT1, POM121, SEC11C, ASB2, NLRP2, SLC16A13, OSGIN2, CDC42BPB, SOWAHB, GDF15, TRIB1, TLR6, ARFGAP3, BCAR3, MYO7A, RNFT1, CHRNA2, ATF5, NDST2, SLC17A9, EDEM1, SPINK1, WARS1, ARHGAP12, DAPP1, MYO5A, HERPUD1, CMKLR2, KDM3A, AJM1, MYH7B, PARD6G, COQ10B, IDUA, CYP4F3, OSER1, ST6GALNAC3, IARS1, NOCT, ZNF529, KDM6B, SLC30A1, ABCC2, AGO2, PLAUR, L3HYPDH, LRRC4, KIF5A, TTC39A, CIBAR1, TRIM2, CRTC1, EHD2, PLA2G6, ZNF800, ZNF483, CDA, NEK1, DPH7, EIF1B, CLIP4, ZNF621, SLC16A4, BOLA2-SMG1P6, AKNA, PRX, ZFAND2A, SLC23A2, FOXA2, UNC79, STX16, COL20A1, AGXT, ARHGEF2, MLLT10, SLC38A1, RFTN2, DGKA, INF2, SEL1L, FLACC1, CLCN7, PARD6B, DYNLT2, SLC31A2, RNH1, MAFG, CLDN15, GRK5, MCFD2, LMBR1L, BRD10, EML6, SELP, ERCC1, BCL2L11, OSMR, NSMF, HSPA2, PTK6, GKAP1, TFF1, IFI16, SRGAP2B, SLC7A11, FOSB, C8orf82, SIN3B, NCF2, EIF4EBP1, CCDC61, BET1, TNFRSF12A, NEK7, LRRC31, CPAMD8, CCPG1, CCDC32, PLEKHD1, SPRR2F, C20orf144, USP25, NPAS1, MIB1, ANGPTL8, IL17RC, AIFM2, NPIPB12, GRIN2D, WFDC3, ARRDC3, MYO9B, ZACN, CACNA1S, ZFPM1, ADAP1, PUS10, SLC52A2, EPHB6, CDC42EP2, PPP2R5B, SEMA7A, ZNF699, SLC12A6, NAMPT, LSAMP, MORN4, PIBF1, PEAK3, HPCAL1, TRPM4, ATG16L1, TMEM267, MICAL1, NATD1, PSAPL1, FGF1, RGS17, TBC1D2, PRSS8, SF3A2, PMAIP1, DGKE, TBC1D3E, ABHD3, LRRFIP2, BCL2L2, PDE3A, NPDC1, SHOC1, ZNF251, SUN1, ELF4, KLHDC7B, SMCHD1, PLCXD1, ZBTB43, ABI3BP, MBOAT1, CD55, THSD1, ITGB7, MZF1, CKAP4, TTC17, GCNT3, SERINC2, TAS2R3, FGF12, SHMT2, FNBP4, IBTK, CITED2, CYLD, SYSRN, RNF181, COG5, TAS2R38, SPTBN5, TPD52L2, PADI1, LRP11, CATSPER2, WDR27, RILP, ZFYVE1, SNORC, AKR1C3, PLEKHG3, PIM1, USP53, MAPK12, SDSL, ETV4, ABCA5, RASGRP3, PPP1R15A, CAPN10, TRAK2, SPTBN1, SH3PXD2A, MEAK7, KCNIP4, TIGD6, ZNF282, JRKL, HK2, RPS6KC1, PDCD10, CMIP, ERVW-1, ATXN2, SEC23A, MROH1, CRELD1, BBIP1, NWD2, CRIP2, SMURF1, SGPP2, DHRS12, WDR19, ZSCAN9, LATS1, ZNF697, RBCK1, SLC6A13, MAP2K2, MUC17, MAP3K5, SLC35F4, AHNAK, PDE8A, GAB2, BMP2, CDCP1, KLC2, KLF4, JUND, PIEZO1, PPP1R12B, CYP1A1, TNFRSF25, ANKRA2, USP17L8, ANGPTL1, CBLB, PITPNM1, LMAN1, RGS2, CC2D2A, NADK2, PRKAB2, SAMD4B, WDR5B, SOCS1, RNF103, HGS, KLHL24, ZNF274, TRNP1, NFIL3, FARP1, ITGA2, SZT2, TEX54, MAPK8IP3, BRPF3, SLC3A2, SEPHS2, SEC24D, MAP4, ZBTB46, KDM2A, MXD1, RAB11B, ZNF442, PLPP5, CRY2, DLX2, PRSS33, KLC3, LTK, CDKN1A, POLD4, LRRC37B, TRIM15, ELOVL7, TRAPPC6B, TRABD, METTL27, CLEC18A, WDR25, CSGALNACT2, GOLGA6A, RUFY2, PCNT, TTBK2, SCRIB, NRBF2, UBE2J1, ZNF44, CECR2, HID1, PJA2, ACAP2, SCAF1, FYRD1, METRNL, DENND2C, CHAC1, ORAI1, ANGPT4, IL6R, ANKMY1, MST1, GOLPH3L, RNPEPL1, MYH4, ERRFI1, ETS1, DNAJC25, ZNF250, RNF44, GOLGA6L9, RASA4B, AP1G2, DNAJC12, RUBCN, MARCHF5, INO80D, ZMYM6, C9orf72, G6PD, EXD3, PER1, LYPD6B, IL19, HUS1, SACK1F, NOS3, SASH1, PHLDB3, ATOSB, WIPI1, GAN, NPIPB5, TMEM38A, ARF1, WDR45, LGALS7B, CAMSAP1, NXF2, PTPDC1, UBC, TNC, BKGD, ELL2, PTPN23, MTMR8, TEX14, BHLHE40, JUN, COX6B2, SIM2, CSKMT, TBC1D20, NUMBL, RABGAP1L, OR2A12, CSRNP2, NOP53, KDM7A, PPP6R1, SLC43A2, PNPLA2, SH3GLB1, TMEM80, STK24, KLF13, EPB41L5, TYMP, LCN2, SPDYE1, F2RL1, MPST, TCEAL1, C22orf15, SERPINE1, CLDND1, TXN, CALB2, FOXO3, USP17L3, CYB5R4, HBP1, FAM228B, ESRRA, LEKR1, NPIPA3, JAK2, ACAD11, GRID2IP, SEMA3B, CUX1, C19orf38, LAMA3, GP6, SPSB1, CREB3L2, TICAM2, FOXK2, SNX9, LOC107983987, EPRS1, DIP2B, LRP2BP, PDE4D, KLF2, SMCR8, ANO1, SPDYE6, AXL, ISCU, EHD1, ZNF829, TDRD9, DENND5A, NPIPB2, FOSL1, PMM1, PPP2CB, GPS2, RPS9, HLA-C, BMP8A, NEB, CEACAM18, GRIN2C, CIDEC, CYP3A5, ASB1, NOXRED1, ERCC4, KDM1B, SMPD3, CAMK1G, SUN3, FERMT3, CACNG6, ZNF430, MAPK6, SLCO1A2, NKAP, IL15RA, BMP2K, EGFL7, JSRP1, ATG2A, ZNF382, UBALD2, COPZ2, CLEC5A, MYO18A, NMRK1, KRT16, FKBP14, RNF151, PBX4, ITGB3, YPEL1, LYST, WNT4, NR1H2, PPDPF, SLCO1B1, TRIO, GHITM, TEX22, ZNF746, MIS12, PPIL6, SELENOS, NFKBIL1, BNIP3, ARFGEF3, ARRDC4, GLS, LOXL2, ARID3B, RWDD2A, SLC9A1, DUSP1, CRTC2, PLEKHM1, PRB2, PRPH, TBC1D25, IL1A, PRKCD, EIF2AK3, TNXB, NR1D1, RNF6, DYNLT4, NAB1, ATF4, C11orf91, GJB3, NCOA7, TMEM43, SLC27A4, XDH, DEXI, SLC43A1, GDAP1L1, SSTR2, ZC3H6, SPSB2, SLC39A13, SLC26A3, NOB1, SP2, KIFC2, LHFPL2, SEC23B, OXSR1, LRRTM2, OSTM1, NLRC5, CAPN15, ITGA6, RAB11FIP5, CLK1, SEC61A2, FICD, B3GNT3, IQCN, LARP1B, DPP9, GPR35, CDK14, SGPP1, KCP, RNF19B, AGAP1, HDAC4, GDF9, AHCYL2, FLNC, JUNB, OPTN, BICDL2, VDR, VAMP2, GOLGA2, ANTXR1, TRPC1, SLC38A7, SLFN5, ZNF277, SEMA6A, HSPBAP1, NMNAT2, CAMK2D, SLC10A7, CCDC200, SIAH2, IL1B, CASZ1, TUFT1, EID2B, GOLGA5, ZFAND1, ALDH8A1, MAP1LC3B2, CLDN7, RASA3, DNHD1, RFFL, ZFPL1, CTC1, ZNF254, SH3GLB2, TGFA, PPP1R26, GABARAPL1, ZBTB7A, MARS1, OSBPL7, PGGHG, FLCN, NABP1, STRIP2, PHLDA1, TRIM47, EAF1, TLNRD1, IER5, MEF2D, MYL5, WDR13, FNDC3A, NANOS1, SLC9C1, JAK1, AFF4, PELO, HECTD1, SARS1, SPEGNB, CARS1, THSD4, SLCO4A1, QRFPR, ZNF449, SLC16A8, ABHD2, CBL, IRF7, SOS1, AHI1, YIPF5, SLC1A5, HMGA1, ZXDC, RRP12, RIOK3, ABO, MOSPD1, PLXNA2, MSTO1, SH3TC1, CD22, SLC16A3, PRDM15, VPS37A, RUFY3, TRMT1, FBXW10, TRIM36, DCAF10, CLK3, THAP5, C17orf67, RIMBP2, ZNF701, FEM1C, ZNF674, VASP, MSLN, TNRC6C, RB1CC1, DOP1B, ULK4, CCDC82, OSGIN1, FOXO3B, KCNJ10, PTPN3, TCP11L1, PREPL, MINAR1, RPS6KA2, LRRC8A, DVL1, COPG1, PRKAG2, DGKD, HERC4, LZTS3, SEMA4B, C1QTNF7, NSUN7, GDAP2, EDEM3, GMPPA, MYO9A, PHYKPL, ARL4D, MXRA8, TRIM39, LMTK2, SEMA4A, TAF15, PLEKHG5, ERBIN, SLC41A2, FIBIN, NHSL3, DNASE1L2, SPDYE5, ZNF627, CREM, GCNT4, CHMP4C, DNAAF3, GPR39, GPR34, NEIL1, RSPH3, LMO7, TNK2, JMJD1C, GK3, PLXNB3, ZC3H12C, GTPBP1, RAD51B, ERO1B, CHST11, USP17L7, C22orf23, ZNF410, OR2A7, HIVEP2, SUPT3H, EGFR, PPARD, CHD9, OVOL1, PLAGL2, UVSSA, NPIPB13, CEBPA, SDR16C5, ANKRD37, ATXN1, FAS, HELZ2, PNPLA7, USP17L4, DBN1, CEBPG, RNF213, GEM, VEGFA, TAS2R4, CLDN23, B4GALT5, TFAP2E, RUNX2, PRKCZ, XPC, PTPRM, CALCOCO1, FOLR3, KCMF1, NPIPB11, TNFRSF1A, PGS1, NUPR1, ADPRM, GSDMB, PRR12, FCHSD1, GTPBP2, NR3C1, LTN1, CDK13, IL10, PRB1, YIPF4, KANSL1, FBXO31, LVRN, GCOM1, CFAP36, S100P, DCT, CDK2AP2, BTAF1, SLC3A1, TSC22D2, IGFN1, OTUD3, SH3KBP1, UBXN1, PIP5KL1, PIP5K1B, ZNF205, NECAB3, PDZD2, TM4SF19, NTSR1, GUCA1B, CXCL8, ZXDB, TEPSIN, GDI1, FOXO1, PRR7, RHOU, CDHR5, IGFL4, TRIM56, SPEN, CORIN, NFKBIB, FER1L6, CHPF2, ETV2, RIT1, SIK3, SEC24A, EMP1, MAP1S, RFNG, IRF6, RCOR1, SIAH1, EPS8L3, MLANA, FRA10AC1, LSMEM1, DENND4A, NUP210L, FLYWCH1, GIPR, POU5F1B, STPG1, ERFL, LETMD1, PAPPA2, MAMDC4, GOLGA8A, FBRS, HIP1, MARK4, BTG1, SRCAP, PIM3, SLC47A1, ALK, PCNX3, MMP1, SLC7A1, HSPA1A, CATSPERG, PRR14, SEC16A, CDON, VPS37C, UBAP1L, NDUFA13, EPHX1, NECTIN1, SCARF1, UBQLN1, STRN3, CEACAM5, ICA1, OGFR, CLDN12, TRIM54, HAX1, CACNA1C, TNNT2, EHD4, RANBP9, IL24, GARS1, GPHRB, POFUT2, PRNP, BAAT, ZNF763, RASSF6, RAB6A, DLGAP4, TESK1, RFC1, TRADD, ADAM21, ABCA9, TMEM106A, ZNF275, GPRC5A, ENTPD8, SLK, CDH23, PKD1, HECA, ZC3H10, DLL4, CASKIN2, OPLAH, MBNL2, NDUFAF2, PLAC8L1, ATG4A, MED10, AHNAK2, SP7, RNF14, C5AR1, HYOU1, TMC3, GPC1, RAB43, CNNM1, IQSEC2, LCA5L, WDSUB1, CFAP43, GOLGA8B, TNFRSF17, MNMIP1, SYT7, STOM, CNTN2, MAP3K19, BRD1, MED13, ZNF579, WASHC1, ZNF160, UBR4, TANK, ARHGEF5, DIPK1B, GCSAM, LYPD4, INSR, EIF4A2, ZNF354B, SLC75A1, DNAH17, IGSF9B, EXPH5, MEGF6, TPP1, PNPLA1, SLC35F6, KIZ, MEIS3, PLEKHH2, CIC, HSPH1, CDR2, ST6GALNAC4, IL4R, TBC1D3C, SACK1G, SFN, RBP1, SGTB, ABLIM3, NIT1, KCNV2, GCLC, ERVH48-1, WDFY2, CAPN5, POLR3G, ZMIZ1, ORM1, AP5Z1, PYGB, FGFRL1, PRSS3, SNX32, GFPT2, BAIAP2L1, TRPV6, CDH1, DUSP28, FADS3, CBX4, SPOCK2, UBE2O, GGN, TOM1, EMP3, SULT1C2, CEP120, ITPKA, ZC3H3, PTGS2, ZFP36, MINDY2, MYZAP, TUBE1, GID4, COL6A2, LAMP3, FAM135A, TMEM39A, ULK1, ZNF706, GCC1, ARHGEF10L, ABCB9, IRX5, IHH, RAB26, TRPM5, RHOV, CST7, XIRP1, MRNIP, SLC47A2, CCDC163, JMY, TMC6, PRDM4, FCHO2, GRB10, LZTFL1, CHN1, C1orf210, ZNF524, WTIP, PTK2B, MTMR11, SPDYE2B, CLDN4, TBR1, DTX2, PYCR1, NFKBID, LPXN, BACH1, ERVFRD-1, TSC2, LRCH1, CEACAM19, TOP3B, CEBPD, YPEL3, YOD1, PLA2G4F, IFNE, TRIM8, DNTTIP1, MOSPD2, TRPM8, PRRG4, DNAJC10, CDC42BPG, GABRR2, SBF1, PRDM1, CD274, ZBTB20, SDCBP2, FBXO25, XBP1, MNX1, RETN, TBX19, TCEAL3, RAP1GAP2, GALE, MDGA2, CHD5, SIRT7, NAB2, ANO8, SOCS3, CCRL2, DHRS9, CHMP1B, FAXDC2, PLSCR2, NAALAD2, LARS1, SPRR2D, TRMT11, GPR146, LGALS4, RGS14, PYROXD1, EML2, WNT2B, FHIP1B, MMP10, MACROD1, AARS1, PLIN2, POLR2J2, CSNK1D, TMEM35A, GCM2, CAPN12, TRIM16, ZNF75D, SLC4A7, NRARP, WBP2, REXO1, ABCC3, TRPV3, MCEMP1, KCTD13, DEPDC5, AAK1, LTBR, COX7A2L, IFNA1, CD5, FGD4, EP400, PGM3, FXYD4, MIDN, MDM4, LCORL, C11orf86, SLC27A1, DOC2B, L3MBTL1, PRKCA, ANK2, MTHFD2, JMJD7-PLA2G4B, PLK3, HEY1, CCNDBP1, LIPH, KMT5C, PANX2, SRRM2, SLCO1C1, NR4A2, CELSR1, FILIP1, SMIM29, GARRE1, ANKRD11, TMEM184B, DLG5, ITSN2, RRAGC, HIC2, CSRNP1, ANKRD29, SPDYE16, WFDC10B, TMEM95, CDH4, SSTR5, RGS16, SLC35B3, UPB1, ACTL10, PHLDB2, NEK10, FBXW7, FA2H, TINAGL1, PLA2G4C, NPIPA9, ABCA10, BRAF, CBARP, KCTD7, FOS, KHNYN, PKIB, ME2, PLCD3, ST6GALNAC6, COL6A6, FAM114A1, UPP1, PRELP, ZNF841, RPL22L1, SCAPER, PEX6, SYF2, CSTA, PITPNM2, KMT2C, NR6A1, EID3, RASL11B, ZFYVE26, NUS1, CDRT4, CACNA1A, PLCH2, CDK11A, EPOR, MCTP2, CLDN1, CNIH1, KANSL1L, MEF2A, EPS15, RREB1, ITPRIP, ZBTB10, MYO5B, CDC42BPA, APC2, APBA3, NBPF8, FER, JMJD6, CLCF1, PEX16, TATDN1, ACADVL, ESYT1, ATN1, ZNF805, SLC38A4, STRC, OPHN1, FLRT1, ZNF296, PIK3CB, GOLGA6L10, PREB, LYPD3, MMP25, ROBO3, NFE2L1, GBP3, DDIT3, HMBOX1, CAMK2N1, KRTCAP2, RRAS2, HMOX1, ANKRD22, BAG6, SPATA31G1, UGT1A7, TMEM268, GDPD3, ABHD4, WSB1, OGA, TULP2, SAMD5, UAP1, LRRC37A3, SLC22A11, ACAP1, MARVELD2, MGAT4B, TRIM40, CNPPD1, CTNNAL1, GNB4, CLHC1, TMC4, FNDC4, SLC23A3, C9orf153, XYLT1, CLK4, SPINT1, HDAC6, SYTL1, LRRC73, WFDC13, LRRFIP1, AVPI1, PTP4A1, CCDC122, PECR, SLC66A1, LRRN2, CES1, GARIN1A, CCDC9, ADCY7, CDHR2, ARSG, ZNF213, ATP6V1H, SS18L1, SLC25A47, TGFB1I1, MYO1E, TMEM259, EIF1, GOLT1B, CCDC159, KATNIP, KCTD19, TFF2, FCMR, PRSS53, ARHGAP39, PROX1, SERTAD2, OLFML2B, SRGAP2C, ATXN2L, OPTC, KCNMB2, NPIPA2, PHF13, CEP112, XIAP, DDIT4, ZNF808, CIMAP1B, DHRS3, COL4A4, YJU2B, LIN7B, SIRT1, SNX22, MTSS2, SRGAP2, FLVCR2, MPL, ZBTB32, GOLT1A, SPATA2L, KHDC4, PNPLA8, SRXN1, THAP2, LHX9, WNT16, RTN4, EHBP1L1, PAQR5, SVIL, WASF2, SLC38A8, SHC1, SIPA1L2, CCN4, RTN4RL2, ASPDH, PIGA, POU2F2, ITPKC, NDUFAF3, PRKCH, PRKN, ZNF292, TGIF1, C2CD2L, CSF2, CEBPB, RAPGEF2, STX1A, ANKRD36B, KMT2B, DEDD2, KLF6, ZNF622, OCLN, TLL2, ZFAND5, TMIE, KLHL31, MTMR10, SYCP2L, CYP4F12, ZNF550, RXFP4, PLXNA3, GRB7, RELT, ITPR3, PLAG1, ARG2, ZNF264, TBC1D3G, ADAM17, PIGH, NEDD4, TMF1, WHAMM, PRELID3B, ARL4C, SMOX, SNAPC2, IRF1, LRRC8C, TIGD5, NEK3, PTGR1, FBRSL1, ZNF197, GPX2, PLEC, TMPRSS11D, NDUFAF7, ZNF646, CCSER1, PPM1E, SOWAHC, FBXO32, TES, KCNS1, PRAG1, TAS2R30, GCLM, KCNMB3, LY9, CREB3, ADAM20, DNAJB9, MARK3, HDAC5, ZC3H12A, SQSTM1, KLHL28, ACSL5, PIR, HSPA6, HRH1, MTHFD1L, CCNYL1, BMP6, PDE7B, KIF1A, C2, GCNA, TAF1, RELA, SNPH, ALAS1, SPON1, SAT2, GIGYF1, ODC1, ASCL5, BAHCC1, TVP23B, NPIPA1, TUBB3, CARD8, ST6GAL1, OGT, TTC21A, ABCC5, KCTD5, AGO3, MEP1B, ALAS2, ADGRB2, ERICH2, ECE1, NLRP3, FGF9, KIF21B, FMNL1, TRIM11, PPARA, SELENOK, ZNF709, TMEM260, SDE2, C19orf67, FHL2, MYO1G, DYRK3, CFAP70, ACKR5, CCDC28A, AKR1C2, GOLGA6C, TAS1R3, MARF1, TACSTD2, VPS37D, SLC33A1, RANBP3L, NPIPB8, CALCB, HSPA9, DMWD, TNFRSF10B, AP3D1, HOOK2, OSCAR, GALNT3, STXBP2, RHBDF1, TCEA1, CREB5, TGFB1, CD58, TCP11L2, PCBP1, RAD50, GLIS3, AP1AR, GPR22, DMGDH, GPHRA, ESRP1, CEP164, KCNK1, STX4, ZNF700, PIEZO2, PHKG1, CCDC136, SLC9D1, GAREM1, TSPYL2, ERFE, LGALS7, TJAP1, LRRC25, BAG3, KLF10, LEPR, RELB, ZNF469, BEST1, KLF5, IER3, UCKL1, HDAC9, CTU1, AKR1C1, PPP1R15B, RNF11, RTCA, SPDYA, SPRYD3, BBS12, C11orf24, ARL8B, OTUD1, NAGK, COL5A2, NUTM2B, MILR1, LENG9, PITPNM3, PPP1R13L, ZNF441, MOV10L1, INTS6, GPATCH2L, CCNO, ECPAS, SLC25A36, AMPD3, PNLIPRP3, SLU7, RND1, MTO1, PRSS12, AGBL3, CACNG8, RNF103-CHMP3, SERINC1, LTB4R, RDH10, SLC6A9, ANKHD1-EIF4EBP3, PDLIM7, DNAJB1, SLCO1B3, HAS3, SP6, ZNF433, SLC35E1, PPP3CC, KCTD21, NTN3, UNC13D, GPR37L1, SPIRE2, YBX3, GPR61, UGDH, DNM2, HSPD1, NDRG1, TBC1D3K, LDLR, POLR1D, BCL3, TNFRSF1B, CDR2L, AMY2B, RAB3B, LTBP4, FBLIM1, CHPF, PCSK4, METTL25B, BCAR1, NPIPB3, MICALL1, AXIN1, SLC7A5, ENDOD1, NDEL1, MRTFA, NMI, BLVRB, HEATR4, TACC2, GRAP2, SERTAD3, PIWIL4, ZBTB41, ST3GAL3, ARL5B, FNBP1, FAM131A, ADARB2, EDF1, TUBA4A, KLF11, LRATD1, FMNL2, PVR, CEP126, RAB15, ARRDC2, EVI5L, KMT2D, SFR1, ARHGAP27, FOXK1, FLNB, ERLEC1, TLCD2, EFCAB13, GAK, NOL3, HSPA1B, DENND1B, PIKFYVE, NPAS2, PRKCE, SLC38A2, WNK4, COL7A1, TNFRSF10A, SOS2, CCDC186, NUCB2, FBXO8, ARPC5L, RASD1, ARSA, SCN3B, DOT1L, ITGA3, ZSWIM8, B4GALT3, FAM219B, RGS20, POR, COL17A1, ZNF57, CLIP1, STK10, CEACAM6, INPP1, SV2A, PCDH1, RAPGEF1, IFNK, STK40, SLC12A7, BPIFC, MYO1F, PDE2A, PDK1, AGPAT2, GLI4, IDH1, ZNF397, IFFO1, WASL, C6orf141, KSR1, ZMIZ2, XPO6, ZDHHC18, RILPL1, RND2, PTPRH, USP17L2, ADAMTS13, KRABD4, C6orf120, HECTD4, FAM241A, SPRY4, MRPS6, CARF, EPB41L4B, ZBTB34, TRIM25, MYC, PDE3B, GOLGA6B, ADGRB1, USP12, TUBAL3, VPS28, ZNF365, COL16A1, FAM194C, MPP3, SMIM13, GPSM1, RPS6KA5, HLA-B, SPDYE2, RABGEF1, LPIN2, TMEM214, HSPA13, SERPIND1, SCN4A, BICDL1, CAMLG, RAC2, ZNF222, SLC1A4, NOTCH3, PAK6, BHLHA15, CATSPERB, RHBDD1, MYLK, FTL, SNAI1, TMEM41B, KPNA7, SERPINI1, TOR4A, ANXA10, PSME4, PPP1R16A, STAMBPL1, EEF2, AKAP17A, RASA2, AGTPBP1, SLC45A4, HTRA3, MAP2, RGPD2, IRAK2, ICOSLG, MAK, ASNS, AMDHD2, ZSWIM6, CCDC171, TEC, THAP6, CCNK, ITPR1, SETD1B, PWWP2B, CREB3L3, AFDN, CELSR3, SMIM34, FAM161B, PGPEP1, ZNF571, AFAP1, C2CD4A, GK, ZRANB1, CDK5RAP3, MYH15, DNAI4, NFATC4, NFKBIA, RRAGA, IRF5, GADD45A, CSF2RA, IGBP1, MET, ZBTB7B, MYCL, TRHR, ME1, TSKU, PLA2G12A, TMEM236, PABPC1L, ALS2CL, CACNB4, FBXW10B, USP17L1, PIERCE2, USP36, PDE1A, STXBP1, ZBTB5, ANGPT2, BBC3, CD72, RPL28, PPARG, MIA2, DNAAF9, ITGAX, ACOT11, ZNF600, R3HDM2, VAT1, ITGB4, BRSK1, CHM, ZNF514, BCL10, TANGO2, ZFAND2B, TSPEAR, DUSP10, ABTB1, FAAH, ANKRD12, MAPRE3, GRIK2, NPIPA8, AZI2, MFSD2B, HTR2B, MBLAC2, ERN1, OMG, NPIPB9, MNT, SLC5A10, NPIPA7, LENG1, DUSP8, ARHGAP21, TTC9, ADGRG1, PLIN4, SBSN, ZNF671, HSF1, EGR1, ANKHD1, SH2B3, KCNT1, DGKQ, KCNK6, CCSER2, TNKS2, PLEKHA6, ATP2B4, OR2A4, TUBGCP6, PDZK1, GPR179, FAM219A, IER5L, TMEM120A, XAB2, SH3RF1, SLC25A25, ZNF581, FAM193B, KIF27, SLC31A1, MUS81, SCARA5, IFRD1, ZNF703, MGAT5, EIF4A1, TMEM63C, TMEM79, RGPD1, DOCK6, VPS13C, RABGGTB, FRZB, PIGBOS1, NLRC4, BHMT, MOB3B, PTPN12, GPAT3, ZNF114, NHSL1, CFAP161, ZCCHC7, ZBTB21, HSPA5, SRPRA, RFX1, AQP3, TADA2B, RENBP, SERTAD1, TMPRSS4, ANKZF1, PAN2, ARHGAP9, JAKMIP3, KIF16B, DVL3, KLHL30, IL16, THRB, HAUS6, TOM1L1, NFXL1, GNRHR, MTUS2, ARHGAP42, ZNF862, KIAA1671, TCAP, REC114, SLC1A1, PRSS22, HERPUD2, TMPRSS9, FBXO10, ATP6V1F, ABCA6, CREBBP, MTF1, ITPRIPL2, GRIK1, INTS1, HS3ST1, MUC16, SLC16A6, C11orf68, ADGRF4, LMTK1, MGST1, PNKP, LENG8, ELL, BICD1, ZCWPW1, BCORL1, LYSMD3, S100A14, SAXO4, ARHGAP23, HOMER2, MAP1LC3B, RBM44, MAFA, ANGPTL4, TMEM65, C17orf100, RAB24, SLC2A4RG, TMED5, CNOT12, NPIPB4, LAMB3, BMAL1, ADM2, MGAM, POLR2J3, ARMCX3, FBXO16, PXDC1, HK1, RAPH1, SLC20A1, PHF1, SLC13A4, YPEL5, TBC1D15, ZNF333, SH3BGRL3, TMC7, ARHGAP31, MYO15B, RDH16, DNAJB4, CRHR2, ISG20, MBD1, LONP1, MAFK, UBE2V1, BATF, PRR9, TEX19, DORIP1, SHC2, SERPINB8, B3GALT4, GTF2IRD2B, PPP2R3B, SYT5, VTI1A, SIRT6, DENND4B, STARD5, TRAPPC12, PRSS37, BICRAL, HEXIM2, TFE3, KCNN4, TSGA10, TICAM1, SOCS7, TTYH2, EEF1AKMT3, CEP170B, FOSL2, XKR9, ASAP1, KRT81, GOLGA3, CAMTA2, SLC22A13, TAS2R5, MYRFL, CBLC, EFNB1, RAD51AP2, RELL2, GABBR1, TMEM150B, KCTD11, SECISBP2L, CHD2, AP2A2, SNX25, THAP10, PHLDA2, PFDN2, BHMT2, CALCOCO2, DNAJB2, STON2, SKI, CDC34, AMN1, TRERF1, NOTCH1, TBC1D3D, KDSR, GMPPB, TOP1, PKNOX1, S100A6, APOA2, TMEM125, TRIM23, ALPK1, IER2, EOLA1, SLC6A12, VCPIP1, NR1D2, CLCN3, MICALL2, TSC22D1, NPHP3, RAB37, RAB22A, DUSP18, CAMSAP3, CYRIA, GTF2IRD2, BCL6, ARHGAP5, TIPARP, LRRC75B, MTFR1, BLOC1S3, ZXDA, ARL8A, HDLBP, SNCG, BICRA, DIP2A, POLR3D, NPIPB6, ATF3, STAM, GNA13, THPO, PPP1R18, CPEB3, MCTP1, PPTC7, ZFC3H1, TMCC3, UBN1, CLASRP, DHX34, AMMECR1L, ALG2, CPEB2, TLDC2, MDGA1, NCOR2, CKMT2, C3orf52, TBC1D17, ZNF154, TRIB3, LDAF1, UNC5B, STRN, SELENOM, RSRP1, COG3, GPR157, GOLGA6L4, CCNG2, MFSD12, TNFSF13B, ZNF165, NFKB2, TMUB2, KIAA0319, RALGPS2, SPIRE1, SYVN1, MIGA1, SETX, TTLL3
Column: mmc2.xlsx-a-Gene_name

Paper: PMC10972828 (part 2 of 2)
